Paper: PMC9681548
Gene lists read by software from the paper's tables and supplementary files (Rummagene). Names were converted to human gene symbols, whatever the organism studied; row order is not kept.

Column: 1630260.f1.docx-0-Protein
Caption: Supplementary Table 1. List of the primary antibodies used for Western blotting (WB). Supplementary Table 2. Sequences of polymerase chain reaction (PCR) primer used in real-time PCR  Click here for additional data file
Genes (5): BGLAP, BMP2, CREB1, GAPDH, SPP1
